Paper: PMC5459756 (part 1 of 2)
Gene lists read by software from the paper's tables and supplementary files (Rummagene). Names were converted to human gene symbols, whatever the organism studied; row order is not kept.

Column: mmc2.xlsx-Sheet1-Antibody
Caption: determined for each cell surface protein, and values from replicates were averaged (Figure 1B; **Table S1**)  Table S1. Summary of Results for the Surface Protein Screen, Related to Figure 1
Genes (240): FCRL5 CD101 KLRD1 ITGB2 DLL4 ITGAV BSG CD48 ICAM2 CD69 NCR1 CX3CR1 TNFSF10 ITGB1 CD83 CD99 CD209 CLEC4C DPP4 ERBB2 CCR10 C3AR1 TNFRSF10B SIGLEC5 CD38 CD7 LAIR1 TNFRSF10A SELL VCAM1 ANPEP IL18R1 VPREB1 F11R TREML2 L1CAM SDC1 CD40 F3 SIGLEC1 IL12RB1 CD27 IL6R CD55 PVR C5AR1 IFNLR1 CD180 CSF2RA PLAUR TNFSF11 PTPRC TNFRSF12A PTPRJ CD5 IL4R SEMA7A CD82 CD177 LAMP1 IL9R ITGAE IFNGR1 IGF1R MCAM CD93 CXCR1 ITGA6 BTLA IL6ST TNFSF4 NRP1 CD84 TLR6 SELP PSG1 NOTCH1 NECTIN2 ICAM3 ITGA5 TLR2 CD24 IL3RA CD81 SLAMF6 CD226 CD58 ITGA1 CD63 CD44 ADAM10 NOTCH3 ALCAM CD274 NGFR TNFRSF13B FASLG CXCR3 C5AR2 CD28 CSF2RB IL15RA SPN CR1 PDCD1LG2 FZD4 MRC1 TNFRSF4 TSPAN7 TNFRSF10C THBD CSF1R HLA-E FCAR IL7R CTLA4 CD207 LAMP2 ATP1B3 CD109 ENTPD1 TNFRSF8 CSF3R FGFR4 ABCB1 ENPP3 CD74 CD244 ACE KDR KIT NOTCH4 TNFRSF9 PECAM1 ICOSLG TLR4 CD53 IL21R CCR7 SIRPB1 INSR FOLH1 TNFRSF13C IL10RA CD59 CDH1 TFRC GP9 ITGB3 TNFSF8 BST2 ICOS SLAMF7 FCER2 TNFRSF1A CD96 CEACAM8 CD33 PTGDR2 CD36 CDCP1 CDH5 ICAM1 CD200R1 TLR10 NECTIN1 LILRA4 NT5E CD4 NCR3 IGLL1 IL1R2 LRP1 CD46 CD80 CD34 SEMA4D SELE TNFRSF1B TNFSF14 MME CD37 IL2RB CD9 FCGR1A KIR2DS1 FAS SLAMF1 FUT4 NCR2 CD200 FCAMR CD19 CCR3 NCAM1 CXCR4 CCR5 CLEC10A NOTCH2 SIRPG CDH2 LIFR CD276 CR2 CD86 CD72 HLA-G THY1 SELPLG CD47 KLRF1 ACKR3 CCR6 KLRB1 HAVCR2 KLRK1 CD14 CD2 CD164 TNFRSF25 B3GAT1 TNFSF13B CD22 CD70 LY9 CD151 MUC1 CD163 PDCD1 TREM1 CD6 ABCG2 ITGB4 DLL1 CD52 CRTAM CD40LG TNFRSF18 IL2RG FLT3

Column: mmc2.xlsx-Sheet1-Approved_symbol
Caption: determined for each cell surface protein, and values from replicates were averaged (Figure 1B; **Table S1**)  Table S1. Summary of Results for the Surface Protein Screen, Related to Figure 1
Genes (302): CSF2RA FOLH1 THY1 CD200 CLEC4C CEACAM8 SEMA7A ITGAX SIRPA TNFSF10 LAIR1 F11R CD164 LY75 PLAUR CD34 LILRB2 ITGAE FCRL5 FGFR4 CD69 L1CAM ITGAL NCR3 DDR1 NECTIN2 CD276 CD37 KIR2DL5A CLEC10A LILRB1 CRLF2 FASLG IGF1R TIMD4 CD81 KLRF1 SLAMF1 FUT4 TNFRSF12A ANPEP NRP1 CD59 C5AR2 CD5 SIGLEC8 SELL ITGB5 CD58 ABCG2 CD82 CD99 CD44 IL12RB1 CD1A TNFSF9 PROCR CXCR4 LAMP1 MRC1 CTLA4 ITGAM CD84 LRP1 ICAM3 TNFRSF4 NOTCH3 NCAM1 BTLA ERBB2 LILRA4 PECAM1 FCRL4 IL9R CRTAM ICAM2 IL4R TNFRSF18 TLR10 ICOSLG LILRA2 CD244 CR1 CD83 CD6 CDH5 BTN3A1 IL6R KIT CD46 NOTCH1 MME TLR4 TNFSF11 BSG CD55 TNFSF14 CD4 CCR6 CD40 CSF2RB B2M CLEC9A THBD CD1C B3GAT1 SIRPB1 TSPAN7 KIR2DL1 LIFR CXCR1 SELP CSF3R ITGB3 ALCAM SELE HAS1 INSR HAVCR1 ITGA6 ACE PTPRJ ACP2 KIR2DL4 CDH1 CD38 ADAM10 ICAM1 TEK CD151 ICOS IL2RB IL2RA IL6ST IL18R1 SEMA4D TNFRSF1A TNFSF4 IGLL1 MYO18A CD2 CSF1R VPREB1 CD70 TNFRSF25 ITGB7 PDGFRA TNFRSF14 LILRB4 SPN C5AR1 NOTCH2 HAVCR2 SIGLEC10 ABCB1 CD86 IL7R CD28 ENPP3 ITGA9 CR2 CD27 ACKR3 SELPLG TNFSF13B SIGLEC5 CD52 CD274 KDR JAG2 TLR6 NT5E CD177 TREML2 TNFRSF10C ITGB2 CXCR2 TFRC C3AR1 CD180 FCAMR PVR DLL1 TREM1 CD9 CX3CR1 ITGB4 FLT3 SLAMF6 CD300LF BST2 FCER2 TNFRSF8 EPCAM CD96 IFNGR1 PDGFRB CCR5 DLL4 NGFR KLRK1 ADAM8 OPRD1 CD1D SIGLEC6 ITGB1 GP1BA TNFRSF1B CD40LG CD80 MCAM CCR10 ITGA5 ITGAV CD79B ITGA2 TNFRSF9 SDC1 NOTCH4 MS4A1 TNFRSF13B ITGA2B IL13RA2 CD7 NCR2 ITGA3 VCAM1 GP9 PDCD1 CD163 KIR3DL1 KLRD1 ATP1B3 FCGR1A ITGA1 CD63 SIGLEC1 TLR2 CDCP1 LILRB3 FZD4 IL3RA IL1R1 TNFRSF13C CD53 TNFSF8 ITGA4 LAMP2 FAS NCR1 IL1R2 LY9 CD200R1 PDPN CD19 SIRPG SLAMF7 CD109 F3 EGFR CCR7 NECTIN1 DPP4 CD1B CD14 FCAR IL21R LTB4R TNFSF12 NPC1 PDCD1LG2 CD72 FCGR2B CD101 CD300C CD207 KLRB1 PTGDR2 HLA-E FPR1 PTPRC CXCR3 LTBR IFNLR1 PSG1 CD22 CD226 SIGLEC7 ERBB3 IL2RG ENG IL15RA CLEC12A MUC1 IL10RA CDH2 CD209 CCR3 CD74 TNFRSF10B TNFRSF10A HLA-G

Column: mmc2.xlsx-Sheet1-Ensembl_gene_ID
Caption: determined for each cell surface protein, and values from replicates were averaged (Figure 1B; **Table S1**)  Table S1. Summary of Results for the Surface Protein Screen, Related to Figure 1
Genes (311): ITGA9 THBD CD274 CLEC12A NCR3 LTB4R HAVCR2 CD52 IL12RB1 ALCAM NCR1 IL15RA BSG TNFRSF10C ENTPD1 CSF3R NECTIN1 SELPLG TLR6 TFRC TNFRSF4 ACP2 KLRK1 CD180 IL1R1 CD5 KIR3DL1 FCER1A CD81 ITGB4 SIGLEC9 CD79B PTGDR2 CCR3 NECTIN2 CX3CR1 CCR5 IL1R2 CD101 ADGRE5 FCRL5 CD86 IFNGR1 CD163 CD300C TEK CCR6 IGF1R PDGFRB CDH2 KIR2DL4 NGFR KIT ADAM8 TNFRSF14 ACKR3 CD40LG CD44 LAMP2 MME CD47 TSPAN7 PROCR CD8A ITGA2 C3AR1 CD244 CD34 KLRD1 IL2RG TNFSF9 CD80 FLT3 CD8B SIRPG LILRB4 IL13RA2 F11R LILRB1 ITGA6 SIGLEC8 NCAM1 CD200 ITGA1 LIFR TNFSF8 FCRL6 ICAM3 CLIP1 IFNLR1 TIMD4 ITGAL CEACAM8 IL6ST CD7 TNFSF14 ICAM1 CD99 DPP4 NOTCH2 ITGB3 ADAM10 IL6R CD36 CD33 ICOS TNFRSF10A CD1C PDCD1 BTN3A1 CD207 CLEC10A CD226 TNFSF12 KIR2DL1 CD1D TNFRSF1A PECAM1 CDH5 TNFRSF8 PDPN CD55 CD27 SLC3A2 TNFRSF1B TNFSF11 SIGLEC7 MYO18A NOTCH1 CD9 PTPRC CD1B ITGB7 CSF2RA LILRB2 PDGFRA ITGB5 TNFSF4 CD2 CLEC4C ITGAE SIGLEC10 PDCD1LG2 LY9 IL3RA CD63 CD200R1 TNFSF13B TNFRSF9 CLEC9A ANPEP LILRA2 IL9R EGFR CXCR4 LY75 SELE FCAR ERBB2 CR2 TLR10 ICOSLG GP1BA LILRA4 FAS CRTAM FCRL4 GP9 KLRF1 NT5E SIGLEC1 FPR1 ITGB1 TNFRSF25 SLAMF1 FCGR2A CXCR1 INSR CD38 CD276 IL2RB FZD4 CD4 FASLG SEMA4D CRLF2 PSG1 FCAMR HAVCR1 CD151 TNFRSF18 TREM1 KLRB1 CD300E L1CAM LRRC32 CCR10 ABCB1 CSF1R THY1 FOLH1 CD53 CD209 BTLA CD84 ATP1B3 IGLL1 F3 NRP1 B2M PVR LTBR ITGAM LRP1 JAG2 FCGR1A ITGA2B SLAMF6 TLR2 CD46 FCER2 ACE DLL4 SIRPA MRC1 SIRPB1 CD83 ITGAV CD300LF CD93 CXCR3 CD19 LAMP1 ITGB2 NOTCH3 CD6 MUC1 IL21R SIGLEC6 IL18R1 KDR NOTCH4 CD109 SEMA7A PLAUR IL10RA MCAM LGALS3 PTPRJ CD1A VCAM1 CD69 FGFR4 ICAM2 TNFSF10 IL4R CD82 CD37 BST2 C5AR2 ENG CDH1 IL2RA CD177 SLAMF7 MS4A1 CD70 C5AR1 SELP TNFRSF12A CD24 ITGA4 TLR4 LGALS9 SELL CD96 CD14 VPREB1 ERBB3 LILRB3 CD72 CD28 CCR7 CD22 TNFRSF13B LAIR1 CXCR2 TREML2 ITGAX SPN ITGA3 CR1 ENPP3 ITGA5 TNFRSF10B CSF2RB DLL1 CD74 IL7R B3GAT1 CD164 OPRD1 CTLA4 CDCP1 TNFRSF13C CD59 CD40 EPCAM NCR2 ABCG2 SDC1

Column: mmc7.xlsx-Sheet1-Primer_target
Caption: three or four biological replicates were used for each condition. For primer information, see **Table S6**  Table S6. Primer Sequences Used for qRT-PCR, Related to STAR Methods
Genes (14): ZIC3 SOX2 DPPA3 NANOG POU5F1 GAPDH DUSP6 OTX2 KLF4 HMBS DNMT3L KLF17 ZIC2 TFCP2L1

Column: mmc5.xlsx-Sheet1-Antibody_target
Caption: multiplexed panel. The information in brackets shows the fluorophore conjugation of each antibody. See **Table S4**  Table S4. Details of Antibodies Used for Flow Cytometry and Immunofluorescence Microscopy, Related to Figure 3
Genes (13): NANOG POU5F1 KLF17 KLF4 CD24 TFCP2L1 IL6ST CD320 CD7 B3GAT1 SOX2 LY9 THY1

Column: mmc3.xlsx-N3_vs_N4-Probe; mmc3.xlsx-N3_vs_N4-Feature
Caption: calculated using a modified Fisher’s exact test followed by Bonferroni’s multiple comparisons test. See **Table S2**  Table S2. List of Differentially Expressed Genes between Each Cell Type, Related to Figure 7
Genes (2385): ABRAXAS1 SLC46A1 DYNC2H1 L2HGDH SERPINB9 MEAK7 SOWAHB WNT4 PPARGC1B SLC1A1 ENTPD8 ZNF331 ITPRID2 SLC29A4 AK9 NPR1 SGCE MTRR VTCN1 RPS23 FBLN2 CDX1 GSTA2 GPR162 POC1B-GALNT4 INPP1 CCNJL AHR CALCOCO2 IGSF1 RNASET2 BUB1B NPNT CARD16 NKX1-2 FBN3 CKAP2L KLF2 FSTL3 PTH2 ZNF675 MSLN HYCC2 ADAMTS5 RNF19B ADCY3 ARIH2 FKBP5 DLX1 LGR5 LHFPL4 LARP4 ZCCHC8 LYRM9 ETS1 PTMS DNMT1 PLSCR5 APOL2 MINDY1 ATP2B1 INCENP SYNJ2 ZNF581 COA7 ZNF740 IFITM10 NANOG PRUNE2 CEND1 RNPEPL1 GRN ELAVL3 WTIP ZNF493 PLAAT5 OTUD6B ZC4H2 FA2H BTG2 PYCARD MYH15 IGSF9B NID2 PSD3 LARGE2 DSEL CTSS LGALS3 CLN8 ARL6IP5 NOTUM LPCAT1 NOL6 CCDC8 NUF2 KLK6 CNGA4 ACSL5 APH1B AP4E1 DRAXIN FAM120C CKMT1A PHLDB3 ZNF585A SLC22A5 TELO2 H2AC25 GSTA4 SCPEP1 SHF GADD45A ADA BUB1 SLC39A5 ECM2 ASXL3 NCAPG MNX1 CLEC2L DNPH1 SYPL2 SMC6 DUSP4 IGDCC4 CDKL2 ERCC6L SYNGR3 FUT3 GINS1 ZCCHC24 CD7 LRFN5 SNCG ARHGEF1 RTBDN ARAP3 PRDM14 MASP1 SLC2A5 CDC42EP3 TP53I13 DENND5B FBXO36 EPHA4 DIO3 MT1M SYTL2 ABCB6 PCDHGC5 ZNF215 SERTAD2 SPHK1 TOP2A FZD2 HUS1 SORD ATP6V0A2 COL1A1 PROB1 KCNN4 ILDR2 OC90 CAMK2A TMEM263 ETV4 EBF3 COL9A3 IRF1 NBEA VWF PRR15L KIF23 TCERG1L PPM1K DNPEP DDIAS RNF125 KCTD11 KCTD9 FAM81A RAD51AP1 NRXN3 PTK7 HELLS TUBA1A FOXE1 TTC39C IFNAR1 UBE2L6 FKBP7 SETBP1 PAPLN SPON2 ZMYM1 RGL1 SFXN3 IFIH1 MEX3B IL17RC IPMK CIT CADM4 FURIN PALM3 TENT5A EBF4 ZNF93 FAM78B PCDHGA5 REPIN1 ERBB4 INSL4 PPP1R16B C13orf42 SHISA8 ZNF728 SH2B3 VRTN ECT2 POLR1G CAB39L CCKBR NDUFAF7 BIN1 AK4 CUEDC2 RFLNB HAAO B4GALT1 CD276 LYN PDE4D RAB32 SOAT2 ZWILCH CNTNAP3 KLF17 SATB1 ZBTB7B TWIST2 SH3BP2 WNT2 TMEM40 P4HA2 MSX1 ELOVL2 WDR36 HS3ST1 GEN1 TMEM33 MLLT3 SLC49A4 H1-0 DMRTA2 TKTL1 HMGA2 SACK1D KIT BTN3A2 TTC9 KCNB1 CNTLN SPINK1 WDR62 CUX2 SERPIND1 ZSWIM8 FANCB POLA1 GLT1D1 CRB2 CDK6 PTPRH CLDN19 OGDHL CCP110 TNFRSF10B SPOP PCDH7 ORC1 GAN PLCD1 ARRDC4 PFAS CDKN1C IL2RG KCNV1 JPH4 B2M PTHLH ZNF880 AGO2 NOM1 TM9SF1 MTCL1 LMF1 KCNE5 FANCI RHOB SIRPA OVOL1 THNSL2 MXI1 EPHX4 PDK2 MIMS2 AFG2A SARM1 EBI3 DPH2 DOCK9 CD109 TBXA2R ZNF114 ZNF524 NDRG4 ZNF32 CUBN ANKRD24 RAD18 LIG3 DDR1 SLC13A4 U2SURP VILL IFI16 CPQ SLC8B1 PRSS36 ARMCX3 GUCY1A1 GATM SOX11 METTL24 TMEM178A SCEL SOX4 CHAF1B NT5C3B CEMIP2 PCDH1 DCLK1 NOP9 MYO18A FAM43B IQGAP2 LRRN4 THEM4 ECM1 PDZRN3 GABRQ MAP3K4 KNOP1 NR2F2 BEST1 UBE2H DSG1 CATSPERG SHCBP1 ST3GAL6 MYH7B DNA2 CCNA2 GULP1 PCMTD2 ACE RBM19 PPP1R3G FAM47E-STBD1 ACSL1 EMILIN2 MDGA2 LPGAT1 SRC ITGB3 MMRN2 RFLNA TLE2 MFSD6 HLA-DRB5 AMBN SLC22A15 HOXB9 MYBL1 COL17A1 GIGYF1 CYB5D1 TRIM60 SLC41A2 JAZF1 IL32 PIM1 FAM151A NKX2-3 TMOD1 AEN RIPOR1 BRIP1 PIK3R1 UTP20 ZFYVE28 SLITRK2 ZNF611 PRKAR2B CGAS ANKLE1 POLD4 DSE MYOM1 ACADS CLIP4 SPON1 OMA1 ADAMTSL2 CDCA7L TGFB3 NR5A2 TMEM200C SURF6 PCDHB10 KCNQ3 UNC13A HLA-F INTS2 MED12 PGAP4 CRIPTO CECR2 TRERF1 SPTBN2 ZNF600 MEIS3 PLA2G12B CEP44 IRF8 DIAPH3 CD70 CHMP7 FTH1 KIF1B GAREM1 CNR2 PHLDB2 RIPPLY3 DHRS7 HOXC4 PLXNC1 BOLA1 PDE3B CST1 LBX2 TRIM61 GPT2 SDC1 TRIM65 LRP12 CCDC117 LTK CCNF ANP32E DNAH2 PRR15 CRIM1 AMHR2 ST7 TMEM176A TROAP EPS8L3 RIGI APBB2 PRAME CXCR5 ZNF841 TRIM59 GRK5 MSR1 FOXP2 CA11 PBX4 GPR161 DEPDC1 BLM STON2 TNFAIP2 POSTN GADL1 SPOCK2 ZNF649 GRHL1 SH2D4A BNC2 ANKZF1 SFRP1 TMT1A RETREG1 ARHGEF10L CKMT1B APOL3 MDC1 ZNF121 PUS7 CACNG7 ZIC2 NAPB PRRG2 PELI2 GSTA1 SLC46A3 TSPAN15 GUCA2A JUP ARHGAP33 ECEL1 CD3G SLC43A1 MCTP1 ZNF534 RGS16 USP36 BOD1L1 TMPRSS6 GFY C5 JOSD2 DNAJC22 MLC1 BTG1 DERA TDRD7 TCERG1 SORBS1 COQ8A FKBP10 BHLHE40 ALOX5 CLCF1 DLX2 THBS3 NEFH POF1B SVBP RNF103 ATP6V0A4 F2R MPHOSPH9 DET1 PLEKHA6 BEX1 LONRF1 PCDHGA9 KIF14 RHOU TC2N PTPRS CDC7 PIK3R3 PRSS22 ROR1 ANKRD33 ACOXL PCDHGA7 SOX21 FNIP2 ZDHHC2 PLAC8 CARMIL2 TNNT3 CCDC78 PRDM16 GCNT3 SIX3 WDHD1 TMEM106C MTBP TPGS1 JADE1 MYRF USP27X SLC47A1 ATP8B1 AP5B1 RNF144A VEGFA PPP3CA RNASE1 SLC40A1 KLHL4 MAP3K15 DDX21 VPS28 ADCY6 SOX5 ZNF385A TRIM5 APOD MANSC1 GTF2A1 DOCK4 MVP GEMIN4 GPR160 CDCA8 ADGRG6 FRAT1 SYTL4 CTNNBIP1 LIPG PDZD4 P2RY6 FMNL2 FLRT3 ACBD4 HMGCL COL12A1 PLEKHF1 GALNT14 SCUBE1 XPO4 DGKA ARHGAP11A OPHN1 PRKX CYP27A1 ZNF257 PHLDA1 DTNA PTPN18 MYOZ1 SLITRK1 ITPR3 PGF SETD7 PCDHGA12 TGFBR2 APOBEC3G HJURP APOBEC3H FOXH1 ZNF878 ERVH48-1 CLDN11 UTP25 TARBP1 VIL1 CFC1 ZNF492 RBM25 PXYLP1 PPM1L EMP1 PCGF6 MUC1 PDE12 TMTC1 MDFI CIZ1 MYO1E CAMKV NPC1L1 LAMB2 CYP26B1 TRIM55 TGFB2 ATAD5 GIPR PLAT IL17RD IGF2R SPTLC3 PPME1 CDCA7 SELENOI FAM184A NENF PTOV1 IRX3 APPL2 NDC80 ABCA5 CSMD1 PRSS33 DGAT2 STEAP1 H4C9 C2CD4B HOXA4 CCDC169 SLCO2B1 FRK PTGES RHOC SPATS2L ADAM15 CORO1B PNPO PSTPIP2 EPHX1 ZNF100 RBCK1 LYPD6B CAMK2N1 PARP9 HORMAD1 NIP7 TPPP3 RGS3 PLEKHA7 KRT19 TMEM216 GAL3ST1 ZNF625 SBNO1 PFKFB3 SWAP70 TP53I3 PDP2 ADAMTS10 ADAMTS18 GK5 DMBX1 MMP24OS ZNF76 DDI2 SPTB BTN1A1 ADGRG1 ARL4D LGI2 TFAP4 ATP6AP1 FN1 THSD4 SLFN5 VAT1L MAPK13 SLC22A23 ZNF589 CRLF1 CDH6 ANXA1 GGT5 GAS6 IGFBP5 PLPP3 EID3 ACHE BCL2L2 KALRN ESPN CYB5D2 ITM2C ZNF219 TGIF2 SLC22A11 NPR2 FAM174B PFKFB2 F2RL1 ALDH1A3 AK1 TGM2 SPOCK3 HEY1 ACP2 ZHX2 RPL13A OSGIN1 C2CD4A MAP3K12 FGF2 SGPP1 NDFIP1 TSC22D1 SLFN13 COL2A1 ZNF468 STOX2 TOMM40L MYCN HHLA1 RAB3B CLPX LRRC61 ZMAT3 ACSBG1 MYC TBX2 YPEL5 ZNF850 HCLS1 SUSD3 TRMT13 UAP1L1 PITPNM3 SPSB4 UTS2R TMEM120B ADNP2 ISG20L2 SGO1 TEX13B EPB41L4B USP30 KIRREL2 CACNB3 LYRM7 ADRB3 TMEM120A DHRS11 RIN1 WDR13 PNP QSOX1 HTR2C PDCD11 SCML4 TRPV1 MAPRE3 ATCAY LIN28B TTF1 HHLA2 AIG1 LMOD1 ALPG HEXA NFASC HGD POLE2 ZDHHC8 BMP1 LZTS2 EFNA3 SLC6A20 MSX2 PTPRK LYZ NR2F1 MAFB HNMT AUH PELI3 CLDN3 GFOD1 HERC5 APOL1 FEZ1 CBLB OTOGL SBDS CREG1 MCF2 TACC3 RASGEF1A SERINC5 ATG16L1 AGPAT3 TYMP RPS6KA6 BBS9 VAV3 IDS PALD1 USO1 ATP1A3 ZNF780B GXYLT2 EPHB6 ATP7B TMEM64 GPR39 BRSK1 DCP2 PCDHGA8 CACNA1B ATF3 ACAN MCM8 MBNL2 NAT10 NPTX1 PPRC1 ZBTB22 SMDT1 QTMAN ISL1 COL7A1 WNT6 YPEL3 HLA-B MIS18BP1 CTNNA3 DSC3 OSBPL10 SELENOP GATA5 DUSP7 ERV3-1 E2F3 FDXR SEL1L3 PLA2G4C IGF1 EDDM3B EXOC3 IRF2 NLRP12 SYP DTX3L TTF2 FMOD SCRN2 PSME1 LDLRAD2 CHMP3 TMEM62 PRELP PRPS2 PLCL1 IFI27 LMX1B SPATA20 GDF6 TICRR BAG4 PLA2G2A ATP7A NLGN3 ZFP28 IRF6 RRAGD NOS3 PPFIBP2 TMEM92 SLC38A10 IGBP1 SMARCD3 SLCO1C1 NUP153 SECTM1 CSGALNACT1 EFNB1 SLC19A3 FOXO3 CDH17 TMEM164 FBXO32 IGSF9 PDPK1 SOD2 TMEM45A PCDH20 TCOF1 VWDE APOBEC3A ERAP1 ARVCF SMPD1 ADGRE2 CRABP2 CMKLR2 SUFU EXD3 AMIGO2 NAV2 SEMA5A DLX4 PCDHGB3 GALC OGA IL1A ADGRA2 BMS1 FOSL2 SOX14 MCM10 SUN2 GNB5 PNRC1 KCNK5 EEF1A2 PCDHB11 STIL LYRM1 CDC50A CPAMD8 ZDHHC23 TBL2 EEPD1 MAP2 ACO1 CLGN TPP1 DLX3 UHRF1 PLS1 SYT14 CACNG6 POP1 KIF4A URB2 SLC25A44 DOP1B DPP10 NKD1 TSR1 LPAR2 SHPK ANO9 SLC48A1 PLA2R1 MGST2 SERPINE1 LLGL2 ZNF853 WFIKKN1 BTBD2 SUSD5 MAF MARCKS DAPP1 RALB AOC1 LRRC4B NRAP ABAT GABRB3 RTL5 PHACTR1 ZNF829 KLHL26 ZNF253 GSN CITED2 CEACAM5 ALPP ZNF778 CRAT FMR1 LBH ITLN2 FRZB PIEZO1 SSH3 GASK1B DENND1B MYB RPS6KA3 RRP1B ELMO1 G2E3 PCDHGB6 PAX5 CD8B BID APOBEC3C TOX2 AP3M2 HDAC7 RTL6 TDRD12 PLAAT4 GNG4 SPAG5 ZIC3 GPSM1 L1CAM SKIL KDR BAMBI PTGIS EBF2 PHAX GAS7 ZNF57 DSN1 S100A13 CENPI HSD17B14 ACVRL1 SLCO4C1 RFC5 FBXO5 ITPR1 GPX2 CLIC5 TMPRSS4 TIPE1 SCARB2 GPR87 EPSTI1 USP31 LBR MICAL2 KHNYN COL11A2 MXRA8 FRAT2 PCDHGC4 AP3B2 PHLPP2 DDX27 SUSD2 RARA MATK IL17REL CPEB2 RHOV SP6 DFFA PCDHGA3 FANCD2 PARP14 COL4A6 KNTC1 TBC1D16 SMC2 DKK1 PPP1R9B ELAC1 AXL SH2D5 CMTM4 CLPS MGAM SLC41A3 S100A3 MYO7A FAM161A DYSF DENND1A FAM216A REXO4 SNX1 S100A1 NOC3L AASS ZNF677 LGALS9 RIPK4 PTPN5 OAF ESPL1 DLGAP5 GTF2IRD2 SLC39A8 CDC25C CLDN4 CEP55 MUC5B SAPCD2 DACH1 B4GALNT2 SULT2A1 NEDD4 DDHD2 SLIT2 SEMA3C FST DGKE ZNF844 IRX5 MLXIPL ARAP2 MASTL DCAF5 ZSWIM5 DTL NIPA2 STOM SIX1 MPZL3 S100A16 VLDLR NAA25 DEPDC1B TXLNG GPX8 KIFC1 CCND1 FAM110D DDX53 SERPINF2 SCMH1 TRIM43 SLC7A7 HPCAL4 PI4K2B NPFFR2 DPP6 NF2 ZFP42 CTSE ETFA CHST15 RNF223 DKK3 LONRF3 TTC39A SESN1 CMBL DPP7 CNKSR3 PTCHD1 CCDC152 PCDHGB2 TTC27 DNAH10 ZBTB11 IL34 CDKN2B POU2AF3 PLD3 RARRES2 YIPF4 KIF20A TAMALIN BMP5 CHI3L2 PAQR8 FHDC1 SH3TC2 DYRK1B SPC25 CPXM2 DOK4 PCSK6 TMEM98 CCNA1 ACBD7 ITGA5 BBC3 ZNF629 SLC7A4 APOL6 OIT3 NPTX2 SENP2 TRPV2 SPRED2 HS3ST6 IRF4 CDC25A CPNE5 GINS4 UBE2J1 RGS9 ZNF69 HIP1 CCND2 DGKQ TMPO GSTP1 TEX11 SCN5A APLNR STARD8 GTF2H3 IKBKE PDCL2 SLC30A4 JPH1 PLP2 ELN NNAT CUL4A DGKD SLC6A19 HTR1D OXT PKIG DUSP5 RAP1A MTHFD1 MARS2 PCGF5 CEP192 TNFRSF10C EEF1AKMT1 UGT2B4 BACE1 IMPDH1 MTFR2 USH1C EPHB2 LEF1 IFI6 CDC42EP1 XPR1 MAP7D1 HOMER3 MTM1 REST PLPP6 CDK5RAP2 MACROH2A1 PDLIM3 MMP2 MR1 HASPIN CST3 TRPM6 RNASE4 FLT4 SLC39A10 SBK3 ADD2 PRKCA SGO2 SCD5 ZSCAN10 CAPN3 HCN4 PRR11 DPY19L1 FCHO1 H2BC21 LAMA4 FGD4 KIF11 CA2 PIK3R4 EGLN1 NEMP1 LTBR DHX33 CHORDC1 TNFRSF11A FOXO4 SKA3 MMP11 AK8 ITGA9 TBX1 HOMER1 ZNF641 FBXO45 SPDL1 AJAP1 ORAI3 GPR157 SLC27A1 CEP97 PITX1 ASMTL RHOBTB2 BCL7C SCNN1G RECQL4 NPL SLC16A13 ARHGAP45 RHOBTB3 HAUS6 SACS CHGA GPRC5A CACFD1 SLC5A5 NAA15 CDKL5 BCDIN3D ENG FOXI3 LRP10 B3GALT4 MXD1 RNF212 STK40 SAMD14 XPO1 PROM2 PDGFRB CREG2 RRAD ARRB1 BMP2 FYTTD1 LHFPL2 ABCG1 RAB22A TRIP13 DNAJB6 PRKG1 CHSY1 BTBD19 MMS22L PRC1 SRMS PCDHGB4 PCDHGA1 NECAB3 BCAM MIA2 TMEM45B DCTN5 GTPBP3 RND3 RRS1 S100A4 VANGL2 MELTF GNPDA1 USP13 GREM2 SPATC1L GRINA SASS6 P3H4 TPX2 TSPAN14 TCN2 CLIP3 S100P FKBP1B CFAP46 HLTF SCUBE3 QTRT2 MLLT11 CCSAP PIK3CB MPZL1 CFAP263 MAP7D3 EPHA2 GLTPD2 PBLD BHLHE41 TNFRSF19 EPS8L2 MILR1 TRIB2 SKI BCAT2 MTSS1 TM7SF2 USP18 METTL16 KCNK10 POFUT3 SERPING1 DCLK2 ZNF358 NRN1 OXCT1 TEAD3 LMBRD1 CTSH FAS KREMEN1 PSAP AARS2 RUMY2 LPIN2 COL19A1 PLCL2 ZNF521 BTN3A1 OPN3 GNPTAB GAB1 MAML3 EIF1AX RBM28 LTBP3 MAPK8IP2 S100Z APOBEC3B INSM1 FLT1 ARHGAP6 NRTN ACP5 DDX11 C1RL NUCB2 ADAMTS7 ZNF676 DUOX1 ISLR2 RAP1GAP2 ITPKA PLEKHO1 TMC5 KCNG1 RAB17 E2F7 SVIP NCAPH EPCAM HS3ST3A1 FZD1 PLK4 MYSM1 FZD7 SYNE4 ADAM8 PASK YAF2 HECTD2 LRIG2 SOCS2 CNMD FRMD4B LCP1 ANXA2R SMOC1 ZNF486 SPHK2 F2RL2 GALNT3 XRCC2 ADGRG2 TFF3 B4GALNT3 IGFBP6 SALL2 ZNF350 WFDC2 CLEC16A AFAP1L1 SPIN1 OXNAD1 DHX37 DLL1 PDXK PRIMA1 C2 TBC1D9 PDPR TOM1L2 NCAPG2 ME3 DHTKD1 PAX7 AKR1C1 GPM6B ZFP64 PRXL2A OLAH CHST8 CLDN7 GPR37L1 FUT1 CGNL1 SYK HLA-DRB1 FUCA1 FAT3 MICB HERPUD2 HES6 ME1 PTPRN SOCS3 RBBP8NL ST6GALNAC1 YBX2 FGFR3 ZNF607 MB DROSHA RAB27B MACROH2A2 CYB5R1 TIMM21 SYTL1 CITED4 HTR7 GNG12 NOXO1 PCDH18 VASH2 GRAMD1C KCNQ2 KIF2A NRG1 STON1 PRTG KLHL30 CENPA SCARA3 MOSPD1 CTSF INA FOXP4 DBNDD2 MBOAT1 GLCCI1 ELOVL7 VEZF1 TCF19 ST6GALNAC6 ESCO2 DAB2 HPSE TMEM176B TINAGL1 HRK FBLIM1 PLAAT2 ZNF566 NLRC5 ARHGAP19 METTL27 PEAK1 ZNF208 SULT4A1 CDCA2 TENT5C NUP43 GALNT4 PLEKHB2 GATA6 DSG3 P4HTM SMAD3 HLA-A NUP205 INPP5F FOXO6 SYCP2 MYCT1 DPPA3 FBXW4 CAMK2D LDB2 OTUD4 PTH1R ANKRD28 URB1 RCSD1 MARVELD2 P3H2 CNTFR DNAH11 EPHB3 RAI1 ZNF580 ARHGDIB VWA5A LRP8 PLK2 SSPN PLAUR CBX4 SCN8A GSC SLC12A3 POLR1B SLC38A5 PCYT1B TCF7 TMBIM1 YTHDC2 ADM IDH3A MYO3A KIF15 SLC7A2 TAGLN3 PCDHGA11 PPAT AKAP12 NSG1 TNFSF9 STARD10 SPARC SOWAHA EDRF1 ZFPM1 IGF1R CCNI DNAJA3 PGAP1 SUGCT ZNF703 UTP15 LYPD6 DEPDC7 TXNDC16 LMNB2 SLC25A37 KMO EFCC1 SLC35D2 FREM2 PROC GALNT5 LGR6 ABCC1 DUSP1 RPS6KA1 EXPH5 APOBEC3F KIF18B HSPG2 LARS2 EYA1 DAPK2 ENPP2 CCNI2 NUTM1 IL11 GADD45G DNAJC6 FUCA2 SYDE2 TRIM25 PLAAT3 EXOC3L1 SLC25A16 ATP12A CHAF1A PLEKHG3 FOXC1 SLC35F1 NCAPD3 HEY2 SHROOM1 PLXDC1 PCDHGA2 HMMR KNL1 ALPK2 ULBP1 CALB1 RAB4B LGALS12 BLVRA MAFF PIK3C2B IGSF11 DPPA5 TUFT1 SMC4 RBM20 PIGW CACNA2D1 PRKCQ KLRC2 ZNF320 DNAJA4 ENDOV PTPRB SLC41A1 COLGALT2 USP48 NASP ZSWIM6 CALHM5 B3GNT5 AGR3 TMC4 NFIX KCNJ10 RAB25 ITGA3 TIAM2 PTP4A3 FILIP1L MSL3 BCAS4 PLEKHH2 HAUS5 F10 NAB2 COL4A2 ID3 UGT8 TAPBP TLCD4 CSF2RA ABHD8 NQO1 NFATC2IP PCED1A ANXA9 SIL1 TCIRG1 HGSNAT KCNG3 SACK1F ZNF506 MCTP2 PEG10 ABCC2 PARD3B PCDHGA4 PDE6G SCN7A GATA3 ASXL1 ERO1B CRELD1 NDC1 LBX1 STIM1 KBTBD11 SHH TP63 NPY1R CDC6 DFFB F5 H2BC12 PCDHGA10 KIFAP3 PLLP SLCO2A1 GREB1L KLRB1 CCDC80 PSMB9 RANBP17 H1-2 NEK6 MGAT5 PIP4P2 PRSS23 PTK2B AQP3 HCAR2 ATP2C2 ZGRF1 AIP SLX4IP STX3 SQSTM1 SQOR AKR1C2 RUMY4 TMEM144 MGLL FAM114A1 GNG2 EMP3 MYBBP1A LARS1 SLC27A2 NFX1 ZFP82 AGTPBP1 TBX18 ALPI DOK1 AMOT PCDHGC3 BEND7 PTPRM RNF168 PTPRR CRMP1 MT1H MSS51 PARP10 ITGAV ETHE1 SHISA2 FAM89A ZNF280A BMPR1B SYNPO HPS3 XKR4 SERPINB1 USP3 SLC12A9 COL4A5 DSCC1 PI16 IL6 GAA HES1 ESRP2 CLU RND1 PTPRCAP GART BCL11B GIPC2 STK33 TDRD9 UNC93A PCBD1 FAM124A ZBTB7C HHAT WNT5B GPRIN2 MYEF2 FOLR1 GJD3 DHFR DGCR6 MAK16 PROM1 MCM4 MPV17L NEK2 H6PD TRIM16 HOMEZ KIF24 CD79B SUMF1 NEFL CCDC169-SOHLH2 TDRD1 CD59 PRPH CHEK1 PLK3 SOHLH2 RACGAP1 TES RHOD GPRC5C SH3RF2 E2F8 TONSL CTSZ NOLC1 SIX4 SLC35B2 OGFRL1 MGAT1 FBXL7 PER1 CXCL12 CDKN1A LOXL1 FOXA2 PAICS SLC52A1 OAT TMEM238 C1QTNF6 MELK PDLIM4 ASXL2 COL3A1 MACROD1 COL23A1 VTN PDZK1 RRP12 NRP2 SAMD10 PPP1R18 PAM CERS2 BMF CAPN2 P3H1 CA4 IL10RB BMP8B JAG2 ATP8B2 ARHGEF10 MECOM ZNF316 DAZAP2 CRYL1 HPX CELSR3 INSR MAGEB16 NTRK1 PCSK1 S100A6 PROCR MFGE8 TXNIP ATL3 WDR3 TSGA10IP LMO2 GAL3ST4 SCAMP5 MTR SNAI3 RPL28 DLGAP4 ITGB4 DARS2 TNFRSF10D EGR1 ADAMTS15 CSF1R PCDH10 SIRT1 MRM1 ZBTB16 ZFAND3 DDC CLSPN SULF1 LSG1 KLHDC8B GAD2 IL27RA MET PROS1 MAL SMTNL2 CEACAM6 ADAM23 MYLK LRRCC1 ARHGEF3 PLA1A TERF1 MYOF DNAJC1 FOXP1 MYD88 SALL3 IVD CEACAM1 SMARCA1 GTSE1 TIPARP PLA2G4F EHBP1L1 SFN ZNF229 IRX2 CST2 LIMS2 IER5 TSPAN3 PIK3IP1 STX12 FBXL13 CLDN1 C4A ORAI2 TP53INP1 ACOX3 NCKAP1L ZNRD2 CCNG2 GTF3C4 PON2 LIMD1 EFHD1 SCAND1 ADGRB2 SMARCAD1 FLVCR1 GCNT2 SUSD1 CNN1 ITGB6 FAM43A SLC25A6 TAP2 MATN2 BRCA1 LGALSL MRE11 CRYBG2 IGFBP4 EFNA1 ZNF467 ERMAP STRA6 NAA50 PCBP4 AKR1C3 TASOR2 MAGEF1 HOXB2 THEMIS2 DBF4 TEN1 PID1 A4GALT COMT SP100 MYOM2 PCDHGB1 HMOX1 NUDT19 SOX6 TAP1 PCDHGB7 NUP155 GBP2 TBC1D23 RASGRP2 RASGRP1 FOXM1 TBC1D24 IGSF23 STRBP HOXA3 ANXA4 FAM89B KCNN1 SMO NIBAN1 SKAP2 EOGT WWC3 GTF2IRD2B COMP UBE2D4 RCOR2 NFIB CMTM7 CDH24 DNMT3B FIBCD1 CDH26 L1TD1 PSMB8 BEND4 HBEGF MEX3A FLNC PCDHGB5 FOXN3 SP110 ALDH1A1 MOV10 AURKA SLFN12 PGBD5 ZHX1 TRIM14 POLD3 SORL1 AQP10 PITPNC1 RFWD3 TMEM187 CXXC4 DONSON MANEAL GLIS3 THEM6 KCNC3 RIMS4 BBIP1 ABHD14B MGA ANK2 EXO1 LAMA3 FGFR2 CNTNAP1 MXRA7 CLEC6A ANG RAMP1 H2AC6 ZNF185 DMTN CYP1B1 ZNF263 LRRC4 CD99 NFATC4 DNAL4 TBC1D8 HOXC5 RNF217 GDF15 TIMP1 TM4SF19 PNMA8A DDX60L ZNF808 PDGFRA SPART PAOX ZNF398 RRM2 SFMBT2 ZNF436 NRP1 ARID5B NOXA1 CHST4 JUN NRCAM FSTL1 FOXA1 DMD LAMA1 PKDCC ZNF695 DSC2 ZNF560 TRIM29 ZNF793 ZNF101 ARHGEF40 GRPEL2 KANK4 SLC35E4 ZNF502 MTMR11 SELENBP1 CADM1 GSTK1 INHBE PIEZO2 ZNF791 TTC38 CREB3L3 SLC6A9 HID1 FTL PIAS2 HNF1B GDAP1 ZNF107 PIF1 TBC1D10A ALDH1L2 SPAG8 KIF2C CSF3R DCBLD1 PHC2 CILP EFS HLA-C DTX3 FOXJ1 ACOT2 MTMR9 WDR43 GLB1L2 DPP4 ARPIN NDRG2 QPCT IL13RA1 S100A14 ACOT1 MDN1 CDCA5 ENTREP3 MAP3K21 EPB41L3 COL6A1 C1QTNF9 TMEM14A BRINP1 CDH5 MSANTD3 NIPAL1 WDR76 MUC13 FAT1 SPIRE1 ZNF525 FGF4 PPP2R5A SLC10A3 ELF1 MAP4K1 ANLN WNK2 CDCA3 TNXB ADGRF4 PTPN11 PALLD CDH2 GATA2 KIF19 FSD1 ZNF503 XPNPEP3 ZC3H12C LHFPL7 POLR3G SUGP2 RNF103-CHMP3 WNT10A EML1 CENPK RUMY1 RSPH3 PALM MT1G GRID2 SEMA4F TLX2 NECTIN4 PADI6 PHOSPHO1 GJA5 ZNF578 KLHL5 BNIP3 MXD4 EPHX3 PDCD4 CDKN2A CHD3 NOTCH2 ABHD12 PPM1H NUSAP1 FGF12 MAP6 DPEP1 MYLIP ZNF551 ALKAL1 LDHD GNPAT HOXB3 NUDT6 GLUL NR6A1 B3GNT8 ERVW-1 IER5L GPNMB FAT4 C1QL2 ANKH ATL2 CCDC92 AGAP3 ZNF273 RALGDS BARD1 LAMC3 NRGN BHLHE22 POLQ RRAS LRP2 TMEM200B BCL11A PRLR DDX60 SMAD7 LGALS2 ABHD14A PAPSS2 ZCCHC3 LRRK2 RHOF CFB ZNF397 CHRD USP51 PCDHGA6 SCCPDH CCDC47 RNF138 ZNF614 CCR10 TAC3 TRO ABHD4 TICAM1 HACD2 GLRX ZNF488 DNAJC4 SLC16A4 RAD54L ASPHD1 COL5A2 TENM3 RASSF6 TCEAL1 RAB11FIP4 CAT EDARADD KITLG
